Paper: PMC4530977
Source: Rummagene, which extracts columns of genes from supplementary tables. Genes are given as human symbols even where the study used another organism, and not in the table's order.

Column: cin-suppl.2-2015-235.nxml--GENE_SYMBOL
Caption: These 87 genes and the 10 cancer modules they belong to are provided in **Table 5**  Ten significant cancer modules identified using GSEA. The first column is the gene symbol, and the other columns indicate if a gene belongs to a specific cancer module. “X” shows that a gene belongs to that module, and a blank cell means that a gene does not belong to a specific module38GRK5TRPM2NRG2ALDH4A1PLXNA2IQSEC1COL6A2SLMO1CNKSR1FBN2SLC38A10DNM2PLECZBTB7ATNFRSF10DPLXND1LAMA5TBX2HOXB3LTBP2CDH15KIAA0182VAV2DMDBMP6FRMD4ALHX3HS6ST1OSBPL2SNED1MAP3K10GRIN2CBAIAP2CACNA1CGNG7CDH4PLCH2SOX9PTPRN2CACNA2D2GNG4CDH22GRIN1COL9A3CRMP1CTSFATP2B2PRPF6GABBR2DGCR2CA4ESR1SBNO2KCNQ1ATP11AALDH1L1TBCDCOL18A1CBSPEPDSLC22A1GALNSMYBPC2SLIT3DIDO1PCBP3CAMK2BMLLT1INTS9PARD3PLXNA3GREB1SDC3ATP8A2LMTK3CCDC85CC9orf167RNF220BEGAINESPNOBSCNBCRPITPNC1KIAA1522RXRALHPPMED24
Genes (87): MAP3K10 CA4 HOXB3 CAMK2B LHPP PLEC PRELID3A PLXND1 PCBP3 NRG2 BCR COL9A3 PLCH2 CDH4 CCDC85C DNM2 MYBPC2 CBS LTBP2 PTPRN2 TBCD ZBTB7A OSBPL2 TOR4A PEPD PLXNA3 TNFRSF10D NHSL3 ESPN BAIAP2 PLXNA2 GABBR2 CRMP1 PARD3 FRMD4A RNF220 DMD GNG4 FBN2 GNG7 ALDH4A1 ATP11A LHX3 SLIT3 SOX9 CNKSR1 MED24 SBNO2 OBSCN GRIN2C CDH15 COL6A2 RXRA GRIN1 MLLT1 LAMA5 ATP2B2 BEGAIN SNED1 HS6ST1 SLC38A10 GSE1 KCNQ1 CACNA2D2 IQSEC1 GRK5 CTSF TRPM2 GREB1 CDH22 PRPF6 DIDO1 LMTK3 ESR1 COL18A1 TBX2 INTS9 GALNS BMP6 ALDH1L1 SDC3 DGCR2 VAV2 ATP8A2 CACNA1C SLC22A1 PITPNC1
